Paper: PMC7539447
Source: Rummagene, which extracts columns of genes from supplementary tables. Genes are given as human symbols even where the study used another organism, and not in the table's order.

Column: 12882_2020_Article_2028.nxml--Domain
Caption: links to the domain suggest similarities between the five domains. As shown in Tables **4**  CFA results with factor loading of each item towards their respective domain (Socio-psychology) and the measurement index for construct validity and internal consistencyIllness identity fearC27C26C23C22C25Timeline and motivationC14C15C16Medical practiceC7C18C1C5C6C3C4C2CooperationC13C12C10C11C9
Genes (13): C12orf57 SUPT20H BBS9 NUCLEOLIN C4A C9 POLR3H C2 C3 C6 C5 PLAC8 C7
